Paper: PMC11704118
Source: Rummagene, which extracts columns of genes from supplementary tables. Genes are given as human symbols even where the study used another organism, and not in the table's order.

Column: 18_2024_5561_MOESM2_ESM.docx-3-Antibody
Genes (13): ARHGAP24, ARID1A, CDX2, GAPDH, ITCH, NANOG, POU5F1, SMAD2, SMARCA4, SOX2, TBX3, TRIM32, YAP1
